Paper: PMC4231567
Source: Rummagene, which extracts columns of genes from supplementary tables. Genes are given as human symbols even where the study used another organism, and not in the table's order.

Column: cyto0085-0576.nxml--Specificity
Caption: candidates while minimizing the amount of specimen required to generate these data. This panel (Table**2**)  Reagents used for OMIP-022Viability DyeCD14CD19CD3CD4CD8CCR7CD45ROIFN-γIL-2TNFIL-17AIL-22CD107aCD154
Genes (11): CCR7, CD14, CD19, CD4, CD40LG, CD8A, IL17A, IL2, IL22, LAMP1, TNF
